Paper: PMC10356943
Gene lists read by software from the paper's tables and supplementary files (Rummagene). Names were converted to human gene symbols, whatever the organism studied; row order is not kept.

Column: 41598_2023_38834_MOESM1_ESM.pdf-1-Gene
Caption: or MPS were fixed with a 2% paraformaldehyde solution and subsequently permeabilized with a 0.**1**  Supplementary Information
Genes (8): AR EGFR FOLH1 GAPDH KRT19 KRT5 KRT8 TPD52
